Paper: PMC5996463
Source: Rummagene, which extracts columns of genes from supplementary tables. Genes are given as human symbols even where the study used another organism, and not in the table's order.

Column: 12864_2018_4759_MOESM10_ESM.xls-Biomart_Output-Gene_name
Caption: genome (UMD3.1 Bos Taurus). The results are shown in Table 1 and Additional file **10**  Genes included in selected regions (Biomart input & output). (XLS 105 kb)
Genes (30): SGSM2, TMEM14A, OVCA2, MOGAT1, FOXR2, KCNE4, SH3BP4, SRR, HIC1, SGPP2, ARHGEF10, KBTBD11, SERPINF1, ACTR3, FBXO9, ACSL3, RPA1, GPR39, HDAC9, NDFIP1, MAGED2, DOC2B, RRAGB, ERICH1, MYOM2, ARHGAP26, APEX2, DPH1, SERPINF2, RPH3AL
